Paper: PMC6557840 (part 2 of 7)
Gene lists read by software from the paper's tables and supplementary files (Rummagene). Names were converted to human gene symbols, whatever the organism studied; row order is not kept.

Column: 41598_2019_44924_MOESM2_ESM.xlsx-Protected_I1_D27-GeneSymbol
Caption: baseline gene expression values were unavailable and were imputed in a gender-specific manner (Fig. S**1**)  Supplementary Dataset 1
Genes (2473): UBAP1, MS4A1, BECN1, SSH2, PCNX1, ALMS1, MFNG, CILK1, RPL35, QTRT2, SKIC3, TXNL4A, POLDIP2, LMLN, HLA-DMB, S100A8, HEG1, PPIH, TMEM230, IMPDH2, MFAP1, MCM3, TNIP2, COPE, DNAH17, IRS2, EEF1A1, AP2S1, MFAP3L, MCM7, NCOA1, GLIPR1, SIK3, DCP1A, AKR7A2, SERINC5, UFM1, CDC123, STMN3, KMT2A, GRPEL1, GTPBP10, FGGY, EIF3E, RABAC1, DCTN4, LMTK2, FAM216A, TSLIG3B, MOAP1, NPIPB5, RBBP4, C15orf61, LRRC40, TESC, ARID2, CD5, GAB3, SLC25A12, SUPT7L, AQP3, EXOC6, DDB1, PPBP, ZFYVE1, FOXJ3, PDF, SNX18, NDUFC1, MED19, SCAF11, ABT1, MRPL33, SARAF, RPS11, GFUS, SCUBE3, FBXL17, ASPH, CARD6, POLR2K, CLCN5, SDHC, SMG1, N4BP1, KDM5B, NUDT16L1, FERRY3, MARCHF5, SLC12A6, MTF1, ZNF438, PPP1R7, RNF175, ARF1, GAPVD1, TRIM25, MEA1, TRIP12, B4GALT1, CDC34, CARHSP1, DMXL2, RPS2, MTERF1, ZEB1, AMPD3, MXD3, TMEM121B, PLEKHG6, NDUFB7, SLC20A1, BCLAF3, ADAR, PPA1, AHCYL2, EMC1, RCOR1, TMUB2, ERVW-1, PGBD4, REPIN1, OASL, LSM4, USP7, UBA5, RASGRP4, CFDP1, FNDC3B, SH2B3, ORMDL3, BTK, ACAA1, UBA3, POMT1, INO80, CYP27A1, NPEPPS, BRWD3, RPL8, PSME4, AGO1, TRMT1, PTPN23, RUVBL1, EIF2AK2, RPSA, KMT2D, WIPF1, DNAAF9, ASXL1, RERE, RBMS1, PHF5A, COPZ1, BCL6, CS, RNF38, BAZ2A, FYTTD1, SEC63, PACS1, NCOA2, WRAP53, SEC31A, DIP2A, PPL, AVIL, HDGFL3, ISCA2, MECP2, TSR3, CEP41, USP4, CCR4, GGCX, CD52, APRT, PGM2L1, FAABTP, B3GALT4, SRGAP2, TOMM20, KMT2B, USP24, CD300E, PSMC2, DNASE2, THBS1, PUM1, RABEPK, GZMH, TLR8, LST1, DDX49, MED13L, NUP153, DOK6, ZSCAN30, DRAP1, ARHGAP4, PSMD9, NARS1, CDK6, HEATR6, TIPE2, HDAC4, STAT2, ABTB1, GPSM2, HDC, LATS1, CCT3, PER2, MAML1, LFNG, PARP14, ATP6V1G1, ADH5, SNAPC1, SGPP1, FNDC9, CTCF, ARIH1, FADD, SMIM8, RB1, DENND1A, YTHDF3, IL27RA, CTBS, NUDT13, LDAF1, FH, ISY1, SRSF9, PARPBP, CSF2RB, TMEM63A, TXNL4B, SLC31A2, SESN3, TIAM2, EML2, ASAP1, RAB30, TPT1, MED11, ACVR1C, HLA-DOB, MOCS3, BLCAP, MX2, RASSF3, DNM3, TPM3, BATF, GZMB, CCAR2, C14orf119, FCGR1A, SLC44A2, NCBP2AS2, GPX1, HTT, ASPRV1, PNN, CLC, SEC31B, UBXN1, NDUFS8, VSTM1, RAP2B, FEM1A, RNF121, MYO1D, SP1, CES2, TAF7, SORT1, HOOK3, TAGAP, HIPK1, CACNB4, CPSF7, ELP6, CLSTN1, KCNS1, ERI1, MTSS1, UBE2K, TENM1, MAPRE2, ANGEL1, PRKCB, KIF1B, DHX15, USB1, LRRK2, DDX55, ARID1A, COX6B1, ATP6V0B, RPL41, FAM120B, PAQR8, SNRPB, ZMAT2, ZFYVE26, RDH14, RASGRP2, ACAT2, ARID3B, LYSET, RPL10A, DDAH2, SAMTOR, IL16, TMEM208, SPG11, JRKL, MRGBP, AMER1, ZNF189, RBM43, HMGN3, TUBGCP3, DKC1, CD244, EIF4E3, TRIO, HNRNPAB, PRKCE, C9orf72, FUZ, SNX19, PSMB7, RNF19A, TNS1, APBB1IP, RPS20, NDUFS4, MYOM1, WBP11, EEF1B2, VBP1, VPS33B, DDOST, MEGF9, RTN4, MT-ND1, DPH7, LRRK1, TMX1, RAN, SRCAP, RIC8A, PPP2R2A, EOLA1, KBTBD6, RC3H2, RPL30, RING1, CFAP20, RRP1B, PPP1R11, KLHDC8B, TBCC, LPIN2, SYNGAP1, BTN2A2, HELB, OTUD4, MED15, RABL6, ZBTB34, ZNF211, ETV6, RPS9, CEACAM21, TUBGCP4, UBR7, RAF1, BRF2, PPP1R15B, CASP3, PEX12, TLR4, ERP29, FAM153A, STEEP1, GPHRA, RAB39A, GRAMD4, ATG4B, LOC102724594, COA8, VKORC1, CWF19L2, WNK1, ALKBH7, ASMTL, MRPS5, CAD, ELK1, PGS1, AURKAIP1, CMPK2, MPG, JPT1, KTI12, ZNF615, SREBF1, RNF214, PSMB4, LAT2, STK3, ANKUB1, FBXL6, SLC25A43, PSMD7, NABP1, NEDD9, RPLP0, SPTLC1, DHRS7, EEF1AKMT2, FRG1, CUEDC2, MTA2, RNF40, COX4I1, HRH2, CYB561, STEAP4, FBL, PLB1, IFT57, MAD1L1, BEST1, FARSA, ADAM17, RFXANK, R3HCC1, CIAO2B, NSUN5, USP34, STX7, SH3GLB2, THAP11, RALGAPA2, GPANK1, RPL18A, RABEP2, GIMAP1, CHCHD2, GHITM, PHAX, FAM168A, CSNK2A2, PARVG, IRAK3, RPL27A, SNUPN, MTPN, ZNF318, RPS3, AMACR, H1-2, ITGAX, HNRNPA1, BOD1, EIF4G3, AAMP, GTF2F2, CBX4, RAB28, ZNF263, EIF3G, C12orf57, AREL1, GABBR1, ZNF395, ARRDC2, DUSP3, TOMM22, NUP160, PARK7, ADI1, ZNF148, KCTD5, ADAT2, PAK2, CANX, RILP, MBOAT7, SERPINB9, FASLG, ITGB7, NOTCH2, C9orf78, TRRAP, CACNA2D3, DHX16, KMT2E, AUTS2, NFS1, ATG101, TNFSF14, C1RL, UBE2S, ZNF350, CD8B, UBR3, SEC24A, ARL4C, RC3H1, SNAPC5, RPL34, IRF4, CIAPIN1, CDK19, FMN1, CCDC125, FUOM, ERBB2, PPP3R1, RPL13A, KCNJ15, ATP5PD, PDE5A, KICS2, GLB1, OXA1L, DPY30, ATP13A3, IQGAP1, SIVA1, CTNNBL1, TCP11L2, ZNF681, INSYN2B, EIF3H, PTPN1, RNF169, PNRC2, PRKCA, CCR5, ETFB, FCHSD2, DTYMK, NEB, FBXO21, NDUFAB1, STK10, EPHA1, ELP5, SF3A3, ASB7, KIF13B, HTR2B, CPNE1, UBN1, TMED4, FAM8A1, TAOK1, RPRD2, RPL23, TLK1, GBF1, BRAF, RFTN2, PML, RPL18, ALDOA, RAMAC, GAPT, PAN3, DYSF, HLA-DMA, H2AJ, CDK5RAP3, XRRA1, COPS4, TAF12, VPS26C, CBL, PLD3, COX14, PSMD4, ZCCHC2, HLA-E, ACCS, NINJ2, ZFP36L1, CHUK, KARS1, B9D2, SMARCA5, MRPS18A, GLG1, GNL3, C2CD3, RLF, ZNF354C, DUSP16, ZNF550, ANGPT2, ATXN1L, LIMD2, ADRM1, BCS1L, HNRNPA0, MAP4, FHOD1, MPHOSPH8, GAPDH, PWP1, DGKE, TRIM62, ALKBH3, PTK2B, MED14, PIGX, RDH13, RASGRP3, ZMAT3, NDUFA6, CSTA, BRMS1, DUSP2, SCAMP1, WASHC2C, SF3B1, ZNF256, BMP2K, AP5M1, PRRC2C, RPS6KA3, HYLS1, TTN, IFI16, ZNF776, CD55, CWF19L1, KLHL8, NR2C2AP, TNKS2, UNC50, FERMT3, CLTA, PARP12, TET2, MEGF11, BCAP31, APAF1, FAM32A, MRPS34, PADI2, LY86, MAGEH1, SSRP1, TINF2, KDM1B, CREBBP, MAP4K4, JKAMP, RNF114, NPIPB3, ATP5F1C, HM13, EDF1, LIMS1, FBXL13, BMPR2, FAM13A, PCDH12, SOS2, ANKRD6, DCAF11, PRPF31, CC2D2B, CSGALNACT1, HSP90AB1, CCR3, ASB13, HLA-DRB5, TIGD7, RBM33, GPR18, TRPM6, LAMTOR4, MPZL1, MNDA, EIF4A2, XRN1, DCAF13, LRCH3, STMN1, RMP64, ZNF7, DUSP5, NCOR2, LYN, BEX4, CEACAM1, COMMD3, TMEM127, DEK, PIK3CG, SLC75A1, PLN, CCDC59, RPS8, RWDD3, BOLA1, GPR141, HELQ, RPL14, XPO7, ATP8B1, GIMAP6, PSME1, OTUD7A, CALM3, TAGLN2, KANSL3, PIH1D1, ZNF595, TLR2, FPR2, SH3PXD2A, SAP30BP, ZMPSTE24, PDK3, TBC1D10C, MCC, SSR1, AMPD2, EIF4A3, C1orf50, GID4, DUSP11, LRCH1, SREK1, ATL3, PHC1, CCDC127, NDUFV2, KMO, PTCD2, SLC25A11, IDH2, ENTPD4, TRIM39, IL1R1, IKZF5, CTSH, HYCC2, FAM220A, KLHL9, RAB34, UQCR11, C1GALT1C1, PIN1, SOWAHD, TMA7, POU2AF1, MAP7D3, PUM2, ADNP, SF3B5, PITPNA, PSMA7, NDUFS3, MSN, CD48, IMPA2, PARP9, NOAZFP, CLN3, RPL22, MED26, UNC93B1, FASTKD4, SLC25A6, UQCRC1, TMEM11, SLC39A7, MLF2, GDAP2, RNF187, PDCD6, USP5, PKN2, TRMT10A, DHRS9, HECA, ADA, PLEKHM3, NEIL3, IL6R, ATG16L2, KHDC4, MAPK8IP3, GSK3B, TIMM50, TOP1, YY1AP1, BTG2, CBX5, ITPKC, CD72, BCL2, GTF3C4, POU2F1, PROK2, SAMSN1, RREB1, MDC1, B3GALT6, RUNDC1, RANBP6, C11orf21, GSTP1, YPEL3, AVL9, GTF2I, PNKD, RPS28, DTX3L, FIP1L1, SNU13, TAS2R3, FAHD1, HACD3, ZNF557, GSKIP, PAPSS2, CC2D2A, FRMD4A, IREB2, ZNHIT1, EYS, IFNAR1, RANBP1, CYTH2, RBM47, RNF113A, SUGP1, DENND6A, CCT5, SRSF7, ZMYND19, DHX38, DUS3L, TLK2, HMGN4, PHF21A, NSMCE1, KIAA0319L, TMCO1, SENP3, CXCR2, MFSD1, MRPL20, RRP1, SKI, PATL1, SSBP2, LDHB, EMP3, NUBP2, NPM1, SHMT2, RASGEF1A, LPP, TBC1D22B, TGIF1, GET3, PITPNB, NAT1, GOLGA1, CDK12, RIPK1, PALM2AKAP2, HNRNPH3, ZBTB14, IMP4, CARD19, RTL5, ICAM2, SRP54, MOB3C, PARL, ARF5, VPS13D, DNAJC3, CDK5, RPS14, CDC37L1, SSR2, RBP7, OBI1, SPTLC2, DSC2, GALNT4, DNAJC13, MED22, RPL15, JAK3, UBE2D1, VPS33A, HDLBP, PHF11, MUS81, TMEM223, SVIL, GSDMB, PREX1, KLF7, MYDGF, DMXL1, CSNK1G1, PAPSS1, PYGB, MAP3K14, CD2, RPS19, ZNF830, POGZ, PANK4, FBXO11, MAGED2, E2F3, TACO1, RNF213, BDH2, GRIP1, ACTR5, SLC25A46, MAN2C1, RIMKLB, ANKRD52, MDH1, DAB2, HERC5, DIABLO, RPL7, RECQL, ARL2BP, CD59, YJU2, C6orf120, PHB2, FNBP1, PUS3, VPS72, AKAP8L, SNX17, YIPF2, CCDC50, CHST15, ZC2HC1A, HINT1, PABPC1, TUFM, WDR5B, ARL17B, RNH1, PLCL2, MICB, NGDN, PDPK1, ZNF146, FUCA1, HMBOX1, ZEB2, ATP5MC3, SNRPN, IL24, NME2, HELZ, UGGT1, NDUFB10, RACK1, ATP5F1A, CEP104, OXLD1, KDM1A, EBNA1BP2, TMEM204, ABCF3, LRRFIP1, SSH1, NFAM1, KPNA5, MID1IP1, WWOX, NDUFC2, CEBPZ, GRAP, SSNA1, TTC38, H3C11, KIF22, CDYL, IL10RA, TTC9, RPS6KA5, SCRN2, KLF11, THUMPD3, RFC2, KDM6B, RPL24, RIF1, EPHB1, TPRG1L, PYCARD, EIF3I, CIAO3, ARCN1, ZFR, SYNJ1, RPS5, PEX1, CD24, EFTUD2, SP100, DNAJC17, IDS, EIF2B5, TIMM13, ATXN2, TRAPPC2L, CD86, TRAPPC3, RNF24, LRRN2, KPNA1, SPTY2D1, PPP4C, SLF2, MBD2, UFC1, ACSS3, SIPA1L3, ESF1, CLEC4A, FXR2, NELL2, PPTC7, ACAP1, MRPL43, EEF1G, RNASEH1, PLRG1, TCF25, ZNF496, SIT1, WASHC2A, THG1L, CORO1A, BTBD9, RGCC, MS4A14, NOC2L, TP53I11, MTIF3, TMSB10, CAMLG, ADIPOR2, SCYL2, AP4E1, SNED1, CTBP1, FYB1, BRD3, PRKAR2B, SURF1, PCED1A, EIF6, STARD7, BICRAL, FIS1, KRAS, ACVR2B, DCUN1D1, HAX1, KAT6A, TIMM29, SERTAD1, POLR1E, PHF12, TRMT10B, CCNL2, MTMR10, PHC2, H1-4, XIAP, RUNX1, CENPB, CTBP2, TMSB4X, ITPRID2, ARPC5L, SMAD5, SECISBP2L, CYBC1, MED12, CLDND1, GPSM3, INO80B, SETD7, ACADVL, CHMP4A, GNA13, LYST, LRRC37A2, ATOSB, ZNF655, MOGS, TPRA1, ZNF785, STOML2, ATG14, NOMO1, MARF1, ZNF687, TOMM6, KCNN4, MRPL21, MORF4L2, MYL12B, HAUS7, CCDC107, DCPH1, PET117, AIDA, EIF4E, IFI35, RRN3, TMED9, GALC, EIF4B, ZFP36L2, RTCB, SETD5, AP2B1, NAIP, RHOB, ST3GAL1, CALM2, DUS1L, HNRNPA3, LGALS1, RPS24, LRPAP1, ZNF217, PDIA6, SLC27A3, PDAP1, TKT, CBFA2T3, RNF139, HDAC1, KLF16, TNRC6B, CDIN1, TMEM45B, NFE2L3, KLC4, CACNA1E, SCRG1, ARHGDIB, CASS4, TRAF2, FOXO1, RBMXL1, RHOBTB1, SNRPD3, REST, GRK3, COG6, PLXNA4, ANXA7, EPS15L1, CCDC97, UBXN7, KLF10, UBB, MCM5, CRIP1, GANC, CRYBG1, MZT2A, MAFB, S100P, PRDM2, LAS1L, JAZF1, MAGEF1, ALYREF, NR2C1, ZZEF1, GCLC, TRAM2, P4HA1, AGK, NUCLEOLIN, WDFY2, CFP, HADHA, ALDH5A1, STT3A, STX3, CZIB, RASSF5, ZNF141, ZCWPW1, SDF4, CXCL8, FBXW5, DDX28, NSMCE4A, MDM4, SDHB, CLMN, PHF14, HDDC3, RNF5, ATP6V1E1, NUAK2, VAPA, NELFE, WDR47, SUGT1, RPS13, LRRC37A, ATP7A, RPS15A, RPS7, IDH3B, SYNE3, TAF10, ASL, SF3A1, IK, SSBP1, GIMAP7, TIMM23, JTB, SMARCC1, BCL2A1, EP300, CD164, TSPO, CLOCK, SCAF4, CCNJL, NOL6, CLASP1, DIP2C, BABAM1, FPGT, LNPEP, C1QBP, NOSIP, PHB1, FDPS, KDELR3, SUPT16H, PEX16, S100A9, FOXN3, LCP2, IER3, AIP, ATP10D, NAA38, NSMCE3, TECPR2, ABHD2, FARP1, ASXL2, COQ6, HNRNPC, RPL36, SUPT3H, PODXL, TRIM23, TMEM50B, DUSP23, TSPYL1, SHOC1, PEBP1, ARGLU1, NDUFV1, RTF2, KDM3B, MAL, FAM174A, SRD5A1, MIDEAS, MYL6, LSP1, MBNL3, ESR1, CRTC3, KDM2A, VMA12, MGAM, SECISBP2, FAM219B, SLC50A1, TRAK1, USP9X, PLXDC2, SYF2, ANXA2, TMEM205, GOLGA7, TMEM120B, HELZ2, POLR1H, ATG2B, KCNB1, MED12L, RIPOR2, B2M, LMAN2, MEAF6, BTBD1, DDX41, ZNF622, DOCK4, CXXC1, NIPBL, HLA-DRB1, SCML4, CNPY2, MSL3, USF1, CUTA, MRPL23, GYPA, PSMD8, TMEM128, CD63, TBL2, HEATR1, PRSS23, SON, PLEK, CAAP1, CD68, PDZD11, NFYC, GNLY, PTGS2, PPP2R5E, MRPS12, TFEB, POFUT1, H1-3, MTIF2, PSMB9, PRKCSH, SMAP2, RHOT2, IDH3G, ZC3H11B, MRPS18B, NEK6, ZNF407, PRDX2, FLII, MYO1E, KLHL20, NATD1, VSIG4, UBAC1, ACOX1, RIGI, P2RY13, CGRRF1, SMARCE1, UBE4B, APH1A, VMA21, LUC7L2, MRPL39, TSR2, ZNF468, CLIP1, KRT23, INO80D, TIMM44, RAB22A, ZFAND2B, ILF2, SUFU, CDC42, GADD45GIP1, MRFAP1L1, KBTBD8, KY, GON7, SMCHD1, ACVR1, SANBR, AIRIM, PRPF8, CDR2, CD2BP2, YIPF3, S1PR1, LEF1, SAR1A, SEPTIN1, ZNF808, NAAA, JMJD4, MRPL50, NGRN, R3HDM2, CNNM4, DOCK8, POLR2A, TGFA, FBXL20, NEDD8, MTCH2, SRSF8, GOLM2, PIK3CB, SORL1, COX6A1, RPS10, BORCS6, RPL19, RBM25, GRHPR, UBP1, CDIPT, DOK2, RAB20, PALS1, GNPTG, CHI3L2, DAPK3, NDEL1, GAB1, CTNND1, CD82, ANXA11, RAB1B, KCTD9, BCL10, CDC42EP3, EXOSC7, AKR1B1, PLXNC1, MASP2, UBR4, MRPL37, LMO4, PSMC4, FAM76A, C3orf38, DYNC1H1, GZMK, SLCO3A1, PPM1G, UQCC3, WDR83OS, SIRPA, SIPA1L1, STK11, ZNF117, GIT2, BACH2, DENND5A, DCTN6, ATL2, CHMP7, TBL3, LSM7, AKR1A1, TEP1, GRWD1, MAPKAP1, MTCL2, H2AC17, RAB23, TRMT13, BCL9, CSNK1A1L, RPL32, RPS3A, STK24, BCL2L13, UBE3B, DPP3, PSMB10, ARMCX3, RPL36AL, STMP1, HGSNAT, DDX19B, ANAPC11, POLB, COMT, HDGFL2, MSH3, FOXO3, STAT5B, POM121C, ZFP90, HMGN1, NMD3, COX5B, EEF1D, COL10A1, HNRNPF, SPARC, ACSL1, RPS12, ATXN1, SRRM2, UBL5, GPR155, UBN2, NUCB1, GTPBP4, CFAP70, PPP1R14B, XRCC6, CEP68, VPS53, GALT, ZFTRAF1, RPS4X, VPS16, TMEM203, SEC11C, GIMAP2, SPDL1, PHC3, AHSA1, RILPL2, LZTR1, BRK1, CARD8, FBN2, TUSC2, IGF2BP2, BCL11A, ERI3, PTPRCAP, LTBP1, BLTP1, RPS6KA4, PPIB, ZMIZ1, ATP6V0A1, MLLT10, GYG1, ANKRA2, NT5C2, TRERF1, NDUFS6, HLA-DRA, PRPF19, PLAUR, UBE2R2, IKZF1, TRNAU1AP, CARD9, XPO5, GTF2E1, RPS27, CORO1C, PPP1R12B, ARL8B, CDAN1, RPL31, PIEZO1, MAP3K5, RPL9, EWSR1, F11R, BCLAF1, DYNLL1, DNHD1, EIF3F, CLNS1A, YTHDF2, DCP2, GABPB1, GALNT10, UXT, FAM193A, PARP16, BAZ2B, LRRTM2, ZNF440, SLC1A4, RPL4, TLE3, CAT, KCTD12, TRUB2, STAU1, KATNA1, SIPA1L2, ZNF169, CDYL2, MTOR, ZFP30, PDLIM5, HERC3, KREMEN1, ASNSD1, TMEM144, FTSJ3, CRNKL1, MED30, PFDN5, SPOCK2, MR1, RPL39, IFNAR2, GMFG, MAP2K5, PDCD6IP, MRPL54, NFAT5, CD27, RPTOR, ZNF746, RPL3, UBR2, SRBD1, CIITA, REX1BD, B3GAT3, TWNK, ATRAID, NUMB, ZAP70, EIF2B1, GALK1, SREBF2, ZKSCAN1, NLK, RNF111, VDAC3, SUSD6, NPC1, UROD, ARHGAP35, POLR3C, NAPG, NF1, PHKB, LSM1, STXBP4, ALG13, AFG3L2, PAGR1, UBE2Z, MCM2, HACD2, ID2, STON2, PDCL, BRD4, CLTB, PSMC3, RAB9A, CASC3, SLC30A7, RNF181, EMC7, MRPL55, MAPK13, MDN1, TAB3, UBXN2B, LGALS2, SRF, NAPEPLD, NFYB, NOP2, PEF1, HERC2, ECI1, ZNF605, TMEM164, TRAPPC9, CSF3R, SPINT2, DDX60L, MBP, TNRC18, MRPL28, LEMD3, MBD5, RHOT1, KIF13A, NCSTN, AAK1, THOC6, DDIT4, GLUD1, FOXK1, ZNF594, OMA1, CALHM6, REPS1, ZNF33B, PKN1, SP4, JAKMIP1, INTS11, RBM14-RBM4, BTAF1, RAD21, ATF4, DRG1, SLC45A4, MMP25, CUX1, INF2, OGT, GCC1, CD274, WWC3, AUH, HDDC2, NAXE, CYREN, PRKAG1, RPL38, ADGRE3, PWP2, NPIPB4, SQSTM1, TULP4, SYMPK, TRUB1, HAVCR2, BOP1, HSPA1L, NLRP1, SH3BP5L, EGLN1, MBD4, SH3BP5, CEBPZOS, FCGR2B, GFPT1, CLTC, SNW1, RHOC, EAPP, NDUFA13, TP53BP2, MRPS15, GPR107, CD79B, ASF1A, ZNF121, RNF7, CCT7, DOP1B, EP400, PRR5L, ZNF75A, TBC1D1, NOD2, PPIL2, NEURL4, ANKZF1, RBM10, TMEM183A, CREB5, MON2, TBCB, LBH, PALLD, PLIN4, ANXA5, ARID1B, ZNF445, ANXA6, MRPL32, CMTM2, ZDBF2, MKLN1, BUD23, FCGRT, ZNF516, PRC1, PPRC1, EIF3K, TAL1, GPS1, TTLL4, AFF4, S1PR3, HUWE1, TSC1, MRPS23, PTPRJ, POP1, MRPL9, S1PR4, ERC1, TEPSIN, DEF6, RPL7A, RPL11, MIEF2, LAT, EEF2KMT, COA4, ADGRG3, NUDT22, TNFRSF25, NUFIP2, ARHGAP17, FOXJ2, SF1, SNRNP200, PSMC1, TMEM272, CLIC1, NEK9, MRPL57, NDUFA1, ATP5F1B, IFT70A, TNFRSF14, ZNF66, TNFRSF1A, LARP1, PTGS1, FIBP, MRPL34, NMRAL1, SAV1, PCYT2, RBAK, ATP6V1A, NTAN1, MSH2, SRSF5, RPS25, KLHDC3, UNK, SYT2, GATAD2B, PHYKPL, DPP7, TIGD6, DNAH1, SFT2D2, NFKBIB, LRP1, SEPHS1, NOL12, RBBP9, RSL1D1, TCL1A, CCT2, APPL2, KIAA0930, GPR52, CYFIP2, SNRPD2, ZFC3H1, BUD31, IKZF3, PPM1A, SIRT2, PDLIM7, GOSR1, ARF3, TANC2, RSBN1, REV3L, KAT5, RAB27A, DENND3, USP13, MYD88, SMIM19, NBEAL2, SERGEF, PRPS1, MRPL51, CCNI, PIK3C2B, GAB2, NUDT3, PNP, MCM3AP, HLA-DPB1, ARMC2, LSM6, TACC1, CD3D, PSMB8, SERBP1, BST2, CXCR4, METRNL, VPS50, MTMR3, ATP5MK, ABI3BP, PRDX5, AKR1C3, WDR1, SCPEP1, PPP1R21, ENO1, DNASE1L1, ZBTB33, CYSLTR2, CRACR2A, RASSF2, IQSEC1, RPS6, SGK1, RAB5B, SLTM, PLEKHF2, COXFA4, CAMTA2, ERN1, DPP8, RHOQ, ALPK1, CCS, ZNF101, AFTPH, SF3B6, CFD, HPSE, FCN1, PHKA2, SP110, AP1S2, ZNHIT6, ZNF81, ARL14EP, UTP11, OAS3, CCT8, RPL10, USP45, H4C11, PLEKHA3, TPI1, CFAP410, EFR3A, UBASH3B, DUT, ABCC1, JMJD1C, ITGAV, RPS26, ZC3H15, UBE2Q1, PTAFR, IFI6, PHF10, EVI2B, PPP1R2, SART1, CHMP2A, SEMA4D, NDUFAF3, HPS6, WLS, SMG7, THYN1, CDC42BPB, TBL1X, UTP15, ZNF264, ENTPD1, NRDC, ARL6IP4, RPL6, SPSB3, ZBP1, DOT1L, FFAR2, SGPL1, RBM34, IPO7, NAV1, TMED8, RSKR, CNOT1, AQP9, ATMIN, PSMG3, CSTF2T, COA1, NR6A1, ARHGEF12, CYB5R1, ZNF133, ARHGEF40, SPDYA, WDFY3, SMCR8, PRELID1, URGCP, GEMIN6, KLF3, NID1, MIIP, SYNRG, AARS2, SELENOH, ZFP14, RAB31, SH3BGRL2, NRCAM, CDC37, CTSB, AFF1, ARMCX6, BDP1, PSMB1, MRPS9, MIF, PASK, DARS1, DNAJB1, C6orf62, RRP9, ROGDI, ATP11A, ARPC3, SELENOK, DGKG, MYSM1, SLC9A9, HIF1AN, COA3, MYOF, EPG5, MZT2B, ANTKMT, BAX, PLEKHO1, ZC3H7A, LRRC37B, OSGEP, MRPS21, CAPG, FLOT1, ELAVL1, GNPAT, TMEM138, HMGB2, CBX6, BTN3A2, MATK, RBMS2, LUC7L3, TFCP2, HLA-DQB1, YIPF1, ODR4, HAUS6, MAN2B1, PSMB5, VPS37A, CD300LF, DDX23, PPP3CB, CHSY1, DOK3, C1GALT1, EIF3D, NOP53, HIP1R, TLN1, MARCHF6, SSR4, SUMO2, AK2, HAGH, ANKH, MED13, VDAC1, SLF1, RPP25L, RBM26, ENAM, MANF, TMEM102, PRKDC, SOD1, KRI1, ARFGEF1, COA5, PPP1CA, SKAP2, TMED1, CLP1, ETHE1, RAD51C, GNS, C5orf22, TNFSF4, RAB14, EEF2, GNB1L, BLVRB, WASF2, KPNA4, TMEM69, ADARB1, MAP1LC3B, H2AC8, RUVBL2, NDUFA11, ENY2, ZNF555, TGM3, KIAA0319, MYO5A, RPL13, AP1G1, CSNK1G2, PPP1R8, RBMX2, YRDC, STT3B, FUS, ZNF236, FAM117B, DHRS3, PBXIP1, POLR1C, BCL7C, PLCG2, SEC24D, CLK1, MIER1, PDZD2, ELOC, DDX54, PDS5B, MACROH2A1, MAF1, TPM4, DAP, TRANK1, ZBTB20, CACTIN, IGBP1, MGAM2, LYAR, RXRB, CETN2, NCAPH2, N4BP2L2, SNX27, CLYBL, CBX3, CCDC22, FAU, GNL1, ACTR1B, U2AF2, NME1, SLFN14, ZNF230, GZMA, PKNOX1, U2AF1, ABL2, ECPAS, TRIM28, RPS18, SLIRP, HLA-DQA2, STIM1, TRIR, BUD13, PHF23, STUB1, NPIPB13, PPP3CA, ARFGEF2, HSD17B10, TRA2A, CHMP6, RPL26, LTB, RNF19B, TMEM87B, KRTCAP2, NXPE3, COPS8, TSEN15, ISCU, CAMK1, EIF4A1, GPR82, WHR1, DIAPH1, TPCN1, KLRD1, ELAPOR1, UCP2, MYCL, DPYSL2, TLDC2, FAM162A, HIPK2, UQCRC2, DNAJA1, LYSMD1, GPR183, TMEM131, DDX50, FAM120A, FES, CD247, IGF2R, VPS13B, PRDX1, NPIPA1, HLA-DOA, FGR, GPATCH4, EFHD2, UBR5, KIAA0232, ZNF280D, YLPM1, IL2RG, SNX14, CCL4, SBF2, GPBP1L1, TAF13, TEX261, API5, DEGS1, PRMT1, MTMR12, PICK1, ARHGAP26, IFIH1, SLC7A6OS, ZNF22, SLC22A15, TREML2, LHFPL2, EXOC6B, CFAP298, HIBCH, UBQLN2, ACP5, HIKESHI, ANKRD26, HSPA8, RPL29, PRRG4, ZNF544, CCL5, TOX, SART3, ANKRD17, NCOA6, RBM28, HMG20B, OXNAD1, TMOD1, ATP2B4, GTF2F1, F8, SDHA, SERTAD2, KMT2C, ZBTB44, CRLS1, ATP2A2, KCNH7, ZNF652, INTS3, MRPL30, FKBP14, DOCK5, SYNCRIP, METTL17, CRELD2, ERAP1, WDR6, TGFBR1, OGA, CD180, ZNF600, FKBP5, FMNL1, AP3S2, ABCC3, HLA-DPA1, SETD3, ZNF862, PPIA, BIN1, SETD2, BORCS5, UFL1, TMC8, DGCR6L, CD38, RAB7A, DIAPH2, LCK, PRRC2A, SAMHD1, AUP1, DNAJB11, OXSR1, RFX3, YBX1, PRKAB1, CDK4, LRR1, PYGO2, KIAA0040, SRI, EDEM1, ARLN, NCOA4, TMEM184B, ST8SIA4, SLX4IP, PPP1R18, DOK1, RAB11FIP4, KANSL2, PSME2, NSA2, LARP4B, ZFP36, SPATA20, OXCT1, TRIM66, CCR2, CAMK2G, AGO3, EXOG, PEAK1, KCNE3, RCC1L, ENGASE, ZNF585A, KDM3A, ELMOD2, NOMO3, LONP1, RPL35A, NIBAN1, NPIPB12, IRF2BP2, KLRC2, PRKACB, YIPF6, PRKD3, RAB2B, ATP5MG, SLC25A5, PHTF1, NDUFA12, FBXO42, DVL1, ZCCHC17, LILRB2, GSS, ACO1, RIPOR3, VAV1, STK16, SERPINB8, SPNS1, VRK3, HNRNPA1L3, GNAQ, VPS28, SMYD3, TSC22D4, EIF4H, HIPK3, LAPTM5, PPP1R10, SOCS6, PIP5K1A, SEMA7A, MCRIP1, PPIG, NOG, TRIM44, RCSD1, METAP2, TMEM123, NCOR1, INSIG1, PLEKHM1, AGO4, SPTAN1, POLR2G, CHMP5, ALG10B, NDUFB8, AMMECR1, KEAP1, SLC9A8, STAT3, H2AC11, SRPK2, WWP1, EXO5, CALR, NOL4L, GPR132, PPIL3, RNASET2, USP32, EIF3B, CR1, ARHGEF11, EVI2A, NOP10, TOMM5, ATP5PB, DAD1, ZMYM4, MROH1, LSM5, GK3, RMI1, IPO8, CPD, TOMM7, IL15, TMEM154, POLE3, PCYOX1L, RTKN2, TTLL5, EIF4EBP2, TMEM9B, CD9, TAB2, TM9SF3, IRF2BPL, RABGEF1
